Paper: PMC13679019
Gene lists read by software from the paper's tables and supplementary files (Rummagene). Names were converted to human gene symbols, whatever the organism studied; row order is not kept.

Column: 13073_2026_1734_MOESM2_ESM.xlsx-Table_S6-Unnamed_16; 13073_2026_1734_MOESM2_ESM.xlsx-Table_S6-Unnamed_17
Genes (82): ABO, AKR1D1, AOPEP, ATP1B2, ATP8B3, AUTS2, BCL2L11, BTN2A1, CCDC121, CCDC9B, CD68, CDKAL1, CHD7, CMIP, COBLL1, CYP19A1, DDAH2, DDR1, DNAH2, DYNLRB1, EIF4A1, EIF5A, EPHA2, ERBB3, ERBB4, FAM13A, FAXC, FBXW7, FNBP4, FTO, GREB1, H1-2, HDHD2, HHEX, HLA-A, HLA-DQA1, HMGA2, HNF4A, IRF1, KLF16, KSR2, MAEA, MBNL1, MCM9, MICB, MOB1B, MRPL33, MSL2, MST1R, NEIL2, NOTCH1, NT5C2, PKNOX2, PLEKHM3, POU5F1, PPARG, PRRC2A, PSMC3, QNG1, QTGAL, RASGRP1, RBKS, REXO1, RNF39, RNF6, SLC16A13, SLC16A9, SLC2A2, SLC35G2, SLX4IP, SPRY4, TCEA3, TCF12, TCF7L2, THADA, TMEM102, TMEM18, TP53, TSLIG3A, USP48, YAP1, ZBTB4

Column: 13073_2026_1734_MOESM2_ESM.xlsx-Table_S7-Unnamed_1
Genes (6): GNLY, GZMA, GZMB, GZMH, NKG7, PRF1

Column: 13073_2026_1734_MOESM2_ESM.xlsx-Table_S7-Unnamed_4
Genes (7): CD101, CXCL13, ENTPD1, HAVCR2, LAG3, PDCD1, TOX

Column: 13073_2026_1734_MOESM2_ESM.xlsx-Table_S7-Unnamed_5
Genes (33): C1QA, C1QC, CASP1, CASP4, CCL2, CCL3, CCL4, CCL7, CCL8, CD274, CD38, CD40, CXCL10, CXCL11, CXCL2, CXCL3, CXCL9, IDO1, IFI44L, IFI6, IFIT1, IFIT2, IFIT3, IFITM1, IFITM3, IFNA1, IL4I1, IRF1, IRF7, ISG15, LAMP3, PDCD1LG2, TNFSF10

Column: 13073_2026_1734_MOESM2_ESM.xlsx-Table_S7-Unnamed_6
Genes (25): CCL2, CCL20, CCL3, CCL3L1, CCL3L3, CCL4, CCL4L2, CCL5, CXCL1, CXCL2, CXCL3, CXCL5, CXCL8, G0S2, IL1B, IL1RN, IL6, INHBA, KLF2, KLF6, NEDD9, PMAIP1, S100A8, S100A9, SPP1

Column: 13073_2026_1734_MOESM2_ESM.xlsx-Table_S7-Unnamed_7
Genes (37): ACP5, APOC1, APOE, ATF1, C1QA, C1QB, C1QC, CCL18, CD163, CD36, CD63, CHI3L1, CTSB, CTSD, CTSL, F13A1, FABP5, FOLR2, GPNMB, IRF3, LGALS3, LIPA, LPL, MMP12, MMP7, MMP9, MRC1, NR1H3, NRF1, NUPR1, PLA2G7, RNASE1, SPARC, SPP1, TFDP2, TREM2, ZEB1

Column: 13073_2026_1734_MOESM2_ESM.xlsx-Table_S7-Unnamed_8
Genes (37): ADAM8, AREG, BNIP3, CCL2, CCL20, CCL4, CD163, CD300E, CD44, CD55, CEBPB, CLEC5A, CTSB, CXCL8, EREG, FCN1, FLT1, FN1, HES1, IL1B, IL1RN, MAF, MIF, NR1H3, OLR1, PPARG, S100A12, S100A8, S100A9, SERPINB2, SLC2A1, SPIC, SPP1, THBS1, TIMP1, VCAN, VEGFA

Column: 13073_2026_1734_MOESM2_ESM.xlsx-Table_S7-Unnamed_9
Genes (20): CCL2, CD274, CD40, CD80, CD86, CHIT1, CX3CR1, HLA-A, HLA-C, HLA-DQA1, HLA-DQB1, HLA-DRA, HLA-DRB1, HLA-DRB5, ICOSLG, IL10, ITGA4, LGALS9, MRC1, TGFB2

Column: 13073_2026_1734_MOESM2_ESM.xlsx-Table_S7-Unnamed_10
Genes (14): CCNA2, CDC45, CDK1, H2AC13, H4C3, HMGB1, HMGN2, MKI67, RRM2, STMN1, TOP2A, TUBA1B, TUBB, TYMS

Column: 13073_2026_1734_MOESM2_ESM.xlsx-Table_S11-Unnamed_1
Genes (1614): ABHD2, ABHD3, ABHD5, ABTB1, ACAP2, ACSL1, ACSL4, ACSM3, ACTB, ACTG1, ACTN1, ACTN4, ACTR2, ACTR3, ADAM10, ADAM19, ADAM8, ADAM9, ADAMTS1, ADAMTS9, ADAR, ADD1, ADD3, ADGRE2, ADGRE3, ADGRE5, ADGRG3, ADIPOR1, ADM, AFF1, AFF4, AGO2, AGO3, AGO4, AGTPBP1, AHCTF1, AHNAK, AIF1, AKAP13, AKAP9, AKIRIN2, AKNA, ALAD, ALDH1A2, ALDH3A2, ALOX5, ALOX5AP, ALPK1, ALPL, AMOTL1, AMPD2, ANKRD11, ANKRD12, ANKRD44, ANP32A, ANPEP, ANTXR2, ANXA11, ANXA2, ANXA3, AOAH, AP3B1, AP5B1, APBB1IP, APC, APLP2, APMAP, APOBEC3A, APOL2, APOL6, APOLTP, APP, APPL2, AQP9, ARAP1, ARB2A, AREG, ARF1, ARF4, ARGLU1, ARHGAP15, ARHGAP17, ARHGAP18, ARHGAP25, ARHGAP26, ARHGAP30, ARHGAP9, ARHGDIB, ARHGEF40, ARID1A, ARID3A, ARID4B, ARIH1, ARL15, ARL6IP1, ARL6IP5, ARL8A, ARLN, ARPC1B, ARPC2, ARPC3, ARPC4, ARPC5, ARRB2, ASAH1, ASAP1, ASCC3, ASH1L, ASPH, ATF6, ATG16L2, ATG7, ATOSB, ATP11B, ATP1A1, ATP1B3, ATP2A2, ATP2B1, ATP2B4, ATP5F1A, ATP5F1E, ATP5MG, ATP6AP2, ATP6V0B, ATP6V0D1, ATP6V0E1, ATP6V1A, ATP6V1B2, ATP6V1G1, ATXN1, ATXN7, AUTS2, B2M, B3GNT5, B4GALT5, BABAM2, BACH1, BASP1, BAZ1A, BAZ1B, BAZ2A, BAZ2B, BCAS3, BCAT1, BCL2A1, BCL2L11, BCL3, BCL6, BCLAF1, BEX3, BHLHE40, BICD2, BICRAL, BID, BIN2, BIRC6, BLTP1, BMPR1B, BNIP2, BNIP3, BNIP3L, BOD1L1, BRAF, BRD2, BRD4, BRI3, BST1, BTBD9, BTF3, BTG1, BTG2, BTN2A1, BTN3A1, BTNL8, C11orf58, C11orf96, C16orf54, C1RL, C5AR1, C6orf62, C9orf72, CAB39, CACUL1, CALCOCO2, CALM1, CALM2, CALM3, CAMK1D, CANX, CAP1, CAPZA1, CAPZA2, CAPZB, CARD8, CASP1, CASP4, CASP8, CASS4, CAST, CAT, CBFB, CBL, CBX4, CCBE1, CCDC6, CCDC71L, CCL3L1, CCM2, CCND2, CCND3, CCNDBP1, CCNH, CCNI, CCNJL, CCNL1, CCNY, CCR1, CCR3, CCT2, CD177, CD24, CD300A, CD302, CD37, CD44, CD46, CD47, CD48, CD53, CD55, CD58, CD59, CD63, CD74, CD82, CD83, CD99, CDA, CDC42, CDC42EP3, CDC42SE1, CDC42SE2, CDH2, CDK14, CDK19, CDKN2D, CEBPB, CEBPD, CELF1, CELF2, CFL1, CFLAR, CHD1, CHD2, CHIC2, CHMP1B, CHMP2A, CHMP3, CHMP4B, CHMP5, CHST11, CHST15, CHST7, CHSY1, CKAP4, CKLF, CLEC12A, CLEC2B, CLEC4E, CLEC7A, CLIC1, CLIP1, CLTC, CMAS, CMIP, CMTM2, CMTM6, CNBP, CNN2, CNN3, CNTNAP3, COMT, COP1, CORO1A, COTL1, COX7C, CPD, CPEB4, CPM, CPPED1, CPQ, CR1, CREB1, CREB5, CREBBP, CREBRF, CRISPLD2, CRK, CSF2RA, CSF2RB, CSF3R, CSGALNACT1, CSGALNACT2, CSNK1A1, CSRNP1, CST7, CSTA, CSTB, CTDSP1, CTDSP2, CTNNB1, CTSB, CTSC, CTSS, CUL4B, CUX1, CXCL1, CXCL16, CXCL8, CXCR1, CXCR2, CXCR4, CYB5A, CYB5R4, CYLD, CYP19A1, CYP4F3, CYRIA, CYRIB, CYSTM1, CYTH1, CYTH4, CYTIP, DAPK2, DAPP1, DAZAP2, DBI, DBNL, DCBLD2, DDX17, DDX21, DDX24, DDX3X, DDX5, DDX60L, DEK, DENND1A, DENND3, DENND5A, DGAT2, DGLUCY, DHCR24, DHFR, DHRS7, DHRSX, DHX34, DIAPH1, DICER1, DIP2B, DISC1, DNAJA1, DNAJC3, DNM2, DOCK10, DOCK11, DOCK2, DOCK4, DOCK5, DOCK8, DOK3, DPEP2, DPYD, DPYSL3, DSC2, DST, DSTN, DTX3L, DUSP1, DUSP2, DUSP6, DYRK1A, DYSF, ECE1, EEF1A1, EEF1B2, EEPD1, EFHD2, EGR1, EGR3, EID1, EIF1, EIF1AX, EIF2AK2, EIF2S3, EIF3A, EIF4E3, EIF4G2, EIF4G3, EIF5, ELF1, ELF2, ELF4, ELL2, ELMO1, ELOVL5, EMB, ENAH, ENO1, ENTPD1, EP300, EPB41, EPB41L2, EPSTI1, ERBIN, ERGIC1, ERICH1, ERP44, ESYT2, ETV6, EVI2B, EVI5, EXOC4, EXOC6, EXOC6B, EXT1, EZR, F11R, F5, FAM107B, FAM120A, FAM53C, FAM8A1, FAR1, FAR2, FAS, FBXL13, FBXL20, FBXL5, FBXO11, FBXO33, FBXW7, FCAR, FCER1G, FCGR2A, FCGR3B, FCHSD2, FCN1, FDX1, FER, FFAR2, FGD3, FGD4, FGGY, FGL2, FGR, FHOD3, FKBP1A, FKBP5, FLI1, FLNB, FLOT1, FLOT2, FLRT2, FMNL1, FN1, FNDC3B, FOS, FOSB, FOSL2, FOXN3, FOXO3, FPR1, FPR2, FRAT1, FRAT2, FRMD8, FRY, FST, FTH1, FTL, FURIN, FYB1, G0S2, G3BP1, GAB2, GABARAPL1, GABARAPL2, GADD45A, GADD45B, GALNT2, GAPDH, GAS7, GATA6, GBP1, GBP2, GBP4, GBP5, GCA, GHITM, GIMAP4, GK, GLDN, GLIPR1, GLIPR2, GLRX, GLT1D1, GLUD1, GLUL, GMFG, GNA13, GNAI2, GNAI3, GNAQ, GNAS, GNB1, GNB2, GNG2, GOLGA7, GPAT3, GPBP1, GPC6, GPCPD1, GPR27, GPR65, GPSM3, GRAMD1B, GRB2, GREB1, GRN, GSN, GSTM3, GTF2I, GTPBP1, GYG1, H2AC6, H2AZ1, H3-3A, H3-3B, HCAR2, HCAR3, HCK, HCLS1, HDAC7, HDGF, HEBP2, HELZ2, HERC1, HERC2, HERC4, HERC5, HIF1A, HIP1, HIPK3, HK2, HLA-A, HLA-B, HLA-C, HLA-DRA, HLA-E, HLA-F, HMGB1, HMGB2, HMGCS1, HMGN1, HMGN2, HMGN3, HNRNPA1, HNRNPA2B1, HNRNPC, HNRNPDL, HNRNPK, HNRNPU, HP1BP3, HPCAL1, HRH2, HS3ST1, HSD11B1, HSD17B11, HSD3B2, HSDL2, HSH2D, HSP90AA1, HSP90AB1, HSP90B1, HSPA1A, HSPA5, HSPA6, HSPA8, HSPD1, HUWE1, HYCC2, ICAM1, ICAM3, ID2, ID4, IER2, IER3, IER5, IFI16, IFI6, IFIH1, IFIT1, IFIT2, IFIT3, IFIT5, IFITM1, IFITM2, IFITM3, IFNAR1, IFNGR1, IFNGR2, IFRD1, IGF1R, IGF2R, IGFBP7, IGSF6, IKBIP, IL13RA1, IL17RA, IL1B, IL1R1, IL1R2, IL1RAP, IL1RN, IL2RG, IL4R, IL6R, IL6ST, IMPA2, IMPDH1, INHA, INKA2, INPP5D, INSR, IP6K1, IPMK, IQGAP1, IQGAP2, IQSEC1, IRAG1, IRAG2, IRAK3, IRF1, IRF2, IRF7, IRF9, IRS2, ISG15, ISG20, ITCH, ITFG1, ITGAM, ITGAV, ITGAX, ITGB1, ITGB2, ITM2B, ITPK1, ITPR1, ITPR2, ITPRIP, ITSN1, ITSN2, IVNS1ABP, JAK1, JAK2, JAK3, JAML, JARID2, JMJD1C, JPT1, JUN, JUNB, JUND, KANSL1, KAT6A, KATNBL1, KCNAB2, KCNJ15, KCNJ2, KDM2A, KDM6A, KDM6B, KDM7A, KHDRBS1, KIAA0040, KIAA0232, KIAA0825, KIF13A, KIF13B, KIF1B, KIF5B, KLF2, KLF6, KLF7, KLHL2, KLHL4, KLHL5, KMT2C, KMT2E, KPNB1, KREMEN1, KTN1, LACTB, LAMP1, LAMP2, LAMTOR4, LAPTM5, LASP1, LAT2, LBR, LCP1, LCP2, LDHA, LDHB, LDLR, LENG8, LGALS9, LILRA2, LILRA5, LILRA6, LILRB2, LILRB3, LIMD2, LIMK2, LIN7A, LINGO2, LITAF, LMAN1, LMNB1, LMTK1, LPAR2, LPCAT2, LPGAT1, LPP, LRG1, LRP10, LRRC4, LRRFIP1, LRRK2, LSAMP, LSP1, LST1, LTA4H, LTAP1, LTB, LUC7L3, LY96, LYN, LYSMD2, LYST, LYZ, MACF1, MACROH2A1, MAEA, MAGI1, MAK, MAML2, MAML3, MAN1A1, MANBA, MAP1LC3B, MAP2K3, MAP3K1, MAP3K2, MAP3K20, MAP3K3, MAP3K5, MAP3K8, MAP4, MAP4K4, MAPK1, MAPK14, MAPKAPK2, MAPRE1, MARCHF7, MARCKS, MARCKSL1, MARK3, MAX, MBD2, MBD5, MBD6, MBNL1, MBNL2, MBOAT2, MBOAT7, MBP, MCL1, MCTP1, MCTP2, MDH1, MED13L, MEF2A, MEFV, MEGF9, METTL9, MGAM, MGARP, MICAL2, MID1IP1, MIDN, MKLN1, MKNK1, MKNK2, MKRN1, MLF2, MLKL, MLLT1, MME, MMP25, MMP9, MNDA, MOB1A, MOB3A, MON2, MORF4L1, MORF4L2, MOSPD2, MPP1, MPZL1, MPZL3, MRO, MRTFA, MS4A6A, MSI2, MSL1, MSL3, MSMO1, MSN, MSRB1, MT-ATP6, MT-ATP8, MT-CO1, MT-CO2, MT-CO3, MT-CYB, MT-ND1, MT-ND2, MT-ND3, MT-ND4, MT-ND4L, MT-ND5, MT2A, MTARC1, MTDH, MTMR3, MTPN, MX1, MX2, MXD1, MYADM, MYD88, MYH9, MYL12A, MYL12B, MYL6, MYLIP, MYO1F, MYO9A, MYO9B, N4BP1, N4BP2L2, NABP1, NACA, NADK, NAGK, NAIP, NAMPT, NAP1L1, NAPA, NBN, NBPF14, NBPF26, NCF1, NCF2, NCF4, NCOA1, NCOA2, NCOA4, NDEL1, NDUFA1, NDUFB3, NEDD9, NEK7, NFAM1, NFAT5, NFE2, NFE2L2, NFIL3, NFKB1, NFKBIA, NFKBIZ, NHSL2, NIBAN1, NIN, NINJ1, NIPBL, NKTR, NLRP1, NLRP12, NMI, NOD2, NOP10, NOTCH2, NPC2, NPL, NPM1, NPTX2, NR3C1, NR4A1, NR4A2, NR5A2, NRBF2, NRDC, NREP, NRP1, NSD3, NT5C2, NT5C3A, NUAK2, NUB1, NUCKS1, NUCLEOLIN, NUMB, NUP214, NUP50, NUP98, OAS3, OASL, OAZ1, OAZ2, OGA, OGFRL1, ORAI2, OS9, OSBPL8, OSCAR, OSM, OSTF1, P2RY13, P2RY14, PABPC1, PACS1, PACSIN2, PADI2, PADI4, PAG1, PAIP2, PAK1, PAK2, PAM, PAN3, PAPOLA, PARP14, PARP8, PARP9, PATL1, PCBP1, PCBP2, PCF11, PCNX1, PDCD4, PDE3B, PDE4B, PDE4D, PDE4DIP, PDE8A, PDIA3, PDLIM5, PDLIM7, PDS5A, PEBP1, PECAM1, PELI1, PELI2, PFKFB3, PFN1, PGAM1, PGD, PGK1, PGS1, PHACTR1, PHC2, PHF11, PHF12, PHF20, PHF20L1, PHF21A, PHIP, PHTF1, PI3, PIAS1, PICALM, PIK3AP1, PIK3CD, PIK3CG, PIK3R5, PILRA, PIM1, PIM2, PIM3, PIP4P2, PITPNA, PJA2, PKN2, PLAUR, PLBD1, PLCB2, PLCG2, PLCL2, PLEK, PLEKHA5, PLIN2, PLIN3, PLP1, PLP2, PLSCR1, PLXDC2, PLXNC1, PMAIP1, PNISR, PNPLA2, PNPLA8, PNRC1, POLR2A, PPCDC, PPIA, PPIF, PPP1CB, PPP1R12A, PPP1R12B, PPP1R15A, PPP1R15B, PPP1R18, PPP1R3B, PPP2R5A, PPP2R5C, PPP3CA, PPP4R1, PPP4R2, PPTC7, PRDX6, PREX1, PRKAR1A, PRKAR2B, PRKCA, PRKCB, PRKCD, PRKD2, PRKDC, PRKX, PRMT2IP, PROK2, PRR13, PRRC2B, PRRC2C, PRRG4, PRSS23, PSAP, PSEN1, PSMB9, PSME1, PSME3, PTAFR, PTBP3, PTEN, PTGES, PTGES3, PTGS2, PTK2, PTK2B, PTMA, PTP4A2, PTPN1, PTPRC, PTPRE, PTPRG, PTPRJ, PTTG1IP, PXN, PXYLP1, PYGL, QKI, QPCT, R3HDM2, R3HDM4, RAB11FIP1, RAB11FIP3, RAB18, RAB1A, RAB27A, RAB31, RAB3D, RAB5IF, RAB6A, RAB7A, RAB8B, RABGAP1L, RAC1, RAC2, RACK1, RAD21, RAD23B, RAF1, RALB, RALBP1, RALGAPA2, RALY, RAN, RAP1A, RAP1B, RAP1GAP2, RAPGEF1, RAPGEF2, RARA, RASA2, RASGRP4, RASSF2, RASSF3, RASSF5, RBBP6, RBCK1, RBKS, RBL2, RBM23, RBM25, RBM39, RBM47, RBM6, RBMS1, RBP1, RBPJ, RC3H1, RCOR1, RCSD1, RDX, REEP5, REL, RELB, RERE, RESF1, RFLNB, RFX2, RGS18, RGS19, RGS2, RHOA, RHOB, RHOG, RHOQ, RICTOR, RILPL2, RIN3, RIPOR2, RNASEL, RNASET2, RNF10, RNF13, RNF130, RNF141, RNF144B, RNF149, RNF169, RNF19B, RNF213, RNF24, RNF44, ROCK1, RPL10A, RPL11, RPL12, RPL13, RPL13A, RPL14, RPL15, RPL21, RPL22, RPL23, RPL23A, RPL24, RPL26, RPL27, RPL27A, RPL29, RPL3, RPL30, RPL31, RPL32, RPL34, RPL35A, RPL36A, RPL37, RPL37A, RPL38, RPL39, RPL4, RPL41, RPL5, RPL6, RPL7, RPL7A, RPL9, RPLP1, RPLP2, RPN2, RPS12, RPS13, RPS14, RPS15A, RPS16, RPS18, RPS19, RPS2, RPS20, RPS21, RPS23, RPS24, RPS25, RPS27, RPS27A, RPS28, RPS29, RPS3A, RPS4X, RPS5, RPS6, RPS6KA1, RPS6KA3, RPS6KA5, RPS6KC1, RPS7, RPS8, RPS9, RSAD2, RSRP1, RTF2, RTN3, RUBCNL, RUFY3, RUNX1, RXRA, RYBP, S100A10, S100A11, S100A12, S100A4, S100A6, S100A8, S100A9, S100P, SAMD9, SAMD9L, SAMHD1, SAMSN1, SARAF, SAT1, SBF2, SBNO2, SCAF11, SCARB2, SCD, SCFD1, SCLT1, SDCBP, SDK1, SEC14L1, SEC31A, SEC62, SECTM1, SELENOT, SELL, SELPLG, SEMA3A, SEMA4A, SEMA4B, SEMA4D, SEPTIN6, SEPTIN7, SERF2, SERINC1, SERINC3, SERP1, SERPINA1, SERPINB1, SERPINE1, SERPINE2, SET, SETX, SF1, SF3B1, SFPQ, SGK1, SH3BGRL3, SH3BP5, SH3GLB1, SH3KBP1, SHFL, SHISA5, SHKBP1, SHOC2, SIGLEC10, SIGLEC9, SIK3, SIPA1L1, SIRPA, SIRPB1, SKAP2, SLA, SLC11A1, SLC12A6, SLC15A4, SLC16A3, SLC22A15, SLC22A4, SLC25A3, SLC25A37, SLC25A44, SLC2A3, SLC31A2, SLC40A1, SLC43A2, SLC47A1, SLC49A4, SLC6A6, SLC71A2, SLC8A1, SLC9A8, SLCO3A1, SLK, SLPI, SMAP2, SMARCA1, SMC6, SMCHD1, SMIM14, SNAP23, SNN, SNRK, SNX10, SNX18, SNX20, SNX3, SNX6, SOCS3, SOD1, SOD2, SON, SORBS2, SORL1, SOS2, SP1, SP100, SP110, SP3, SPAG9, SPARC, SPEN, SPG21, SPI1, SPIDR, SPOPL, SQSTM1, SRGN, SRPK1, SRPK2, SRPX, SRRM2, SRSF11, SRSF5, SRSF7, SRSF9, SSB, SSBP2, SSH2, ST3GAL2, ST6GALNAC3, ST8SIA4, STAG1, STAR, STAT1, STAT2, STAT3, STAT5B, STAT6, STEAP4, STIM1, STK10, STK17B, STK3, STK38, STK4, STK40, STOM, STX11, STX16, STX3, STXBP5, SUB1, SULT1B1, SUPT3H, SUSD6, SVIL, SYAP1, SYK, SYNE1, SYNE2, TAB3, TAF1D, TAF7, TAGAP, TAGLN2, TALDO1, TANK, TAOK3, TAP1, TAP2, TAPBP, TBC1D1, TBC1D14, TBC1D22A, TBC1D5, TBL1X, TBXAS1, TCAF1, TCEAL4, TCF12, TCIRG1, TECPR2, TES, TET2, TET3, TFPI, TGFA, TGFBR2, TGOLN2, THBD, THEMIS2, THOC2, TIMP1, TIMP2, TKT, TLE3, TLE4, TLN1, TLR1, TLR2, TLR4, TLR5, TLR8, TM4SF1, TMA7, TMBIM4, TMBIM6, TMCC1, TMCC3, TMED10, TMEM123, TMEM127, TMEM140, TMEM154, TMEM164, TMEM59, TMEM71, TMEM87A, TMSB10, TMSB4X, TMX4, TNFAIP2, TNFAIP3, TNFAIP6, TNFRSF1A, TNFRSF1B, TNFSF10, TNFSF13B, TNRC6B, TOB1, TOP1, TOPORS, TP53I11, TPK1, TPM3, TPM4, TPR, TPST2, TPT1, TRA2A, TRA2B, TRANK1, TRAPPC1, TREM1, TRERF1, TRIB1, TRIM21, TRIM22, TRIM25, TRIM38, TRIM56, TRIM8, TRIO, TSC22D1, TSC22D3, TSEN34, TSHZ2, TSPO, TTC3, TUBA1A, TUBA4A, TUT7, TXN, TXNIP, TXNRD1, TYMP, TYROBP, UBAP1, UBC, UBE2B, UBE2D1, UBE2D2, UBE2D3, UBE2E2, UBE2H, UBE2J1, UBE2L6, UBE2R2, UBLCP1, UBN1, UBR2, UBR3, UBXN2B, UGP2, UIMC1, ULK1, UNC5C, USP10, USP15, USP25, USP3, USP32, USP34, USP4, UTRN, VAMP2, VAPA, VASP, VAV1, VAV3, VCAN, VCL, VCPIP1, VDAC1, VIM, VMP1, VNN2, VOPP1, VPS13B, VPS8, VSIR, VTI1A, WAC, WAS, WASF2, WBP2, WDFY3, WDR1, WDR26, WDTC1, WIPF1, WIPF2, WNK1, WSB1, WWP2, XAF1, XKR8, XPO6, XRN1, XRN2, YAP1, YBX1, YBX3, YPEL3, YPEL5, YWHAB, YWHAE, YWHAQ, YWHAZ, ZBTB16, ZBTB20, ZBTB38, ZC3HAV1, ZCCHC2, ZCCHC7, ZDHHC18, ZEB1, ZEB2, ZFAND3, ZFAND5, ZFC3H1, ZFP36, ZFP36L1, ZFP36L2, ZFR, ZMAT2, ZNF106, ZNF148, ZNF267, ZNF281, ZNF292, ZNF438, ZNF451, ZNF467, ZNFX1, ZSWIM6, ZYX
